Paper: PMC9852873
Gene lists read by software from the paper's tables and supplementary files (Rummagene). Names were converted to human gene symbols, whatever the organism studied; row order is not kept.

Column: Table_1.docx-0-Table_S1_Single_variant_results_for_all_variants_3
Caption: for analysis. The included variants were annotated by ANNOVAR (36) for functional annotation ( **Supplementary Table S1**)  Click here for additional data file
Genes (9): IL13, CRLF2, IL17RB, IL25, IL37, IL5, TSLP, IL4, IL33

Column: fimmu-13-1054119.nxml--Gene
Caption: The variant set in IL17RB demonstrated a nominally significant interaction with MPV infection (p=0.050; **Table 6**)  Gene x virus interaction analysis results (P-values)IL37IL17RBTSLPIL5IL13IL4IL33IL25CRLF2
Genes (8): TSLP, CRLF2, IL5, IL25, IL33, IL4, IL13, IL37
